Paper: PMC4816435
Source: Rummagene, which extracts columns of genes from supplementary tables. Genes are given as human symbols even where the study used another organism, and not in the table's order.

Column: dpa-0002-0015.nxml--Unnamed_0
Caption: markers, recent data suggest pagetoid/‘Bowenoid’ SSCIS is frequently positive for CK7 and CAM5.2 [66,69,70]. p6**3**  IHC panels for spindle cell neoplasmsScreeningS100HMB45SOX10AE1/AE3Pan–Kp63CD10CD34ERGCD31MYCHHV–8
Genes (7): MME PECAM1 ERG MYC CD34 PMEL SOX10
